Gene lists read by software from the paper's tables and supplementary files (Rummagene). Names were converted to human gene symbols, whatever the organism studied; row order is not kept.

Genes (50): APOBEC3G, AREG, BRAF, CCL7, CCR1, CDX2, CKS2, CLEC4M, CXCL1, CXCL16, CXCL8, CXCR4, DVL1, DYRK2, EMX2, FAS, GATA6, HGF, HMGA2, IGFBP7, IL32, KRAS, LCK, MACC1, MAGED2, MMP2, MMP9, MTDH, OLFM4, PIK3CA, PRDX4, PRRX2, PSMA7, PTEN, PTGIS, PTGS2, PTP4A3, S100A6, S100B, S1PR1, SNCG, TACSTD2, TBL1XR1, TFF3, THBS1, TIMP1, TM4SF4, USP22, VEGFA, ZFP57
Column: ott-14-3013.nxml--Genes
Caption: proto-oncogenes will be abnormally activated and converted to oncogenes to induce cell carcinogenesis. In **Table 2**  Non-Coding RNAs in Liver Metastasis of Colorectal CancerHMGA2–COL1A1GEF-H1/RhoAFRAS1ZEB2PADI2GALNT1YAP1ZEB2, SNAI2c-met, NUMBLRP6, KRASNRP-1CAT1c-MetFGFR1MACC-1WIF-1mTORLcn-2Tenascin CPKCζ/ADAR2VEGFIGF1RBcl-2, Zeb2, VEGFAPTENCTNNBIP1

Genes (14): COL1A1, CTNNBIP1, FGFR1, FRAS1, GALNT1, HMGA2, IGF1R, MET, PADI2, PTEN, VEGFA, WIF1, YAP1, ZEB2
Column: ott-14-3013.nxml--Targets

Paper: PMC8110277
